Paper: PMC5663522 (part 2 of 2)
Source: Rummagene, which extracts columns of genes from supplementary tables. Genes are given as human symbols even where the study used another organism, and not in the table's order.

Column: oncotarget-08-83370-s004.xlsx-Panin-3_v_normal_Panin-3_v_all-Unnamed_8
Caption: Supplementary Table S2 lists differentially expressed genes between PanIN-1 vs. normal pancreatic duct samples. **Supplementary Table S3**
Genes (761): ABCB1, ABI3BP, ABTB1, ABTB2, ACAA2, ACADM, ACLY, ACOT11, ACOT13, ACOT8, ACSS3, ADARB2, ADCY2, ADCY7, ADGRG2, ADORA1, AEN, AFAP1L2, AFDN, AGBL4, AHI1, AK7, AKAP7, AKR1C1, AKR1C2, AKR1C3, AKR1C4, ALDH1A2, ALDH3A2, AMBP, ANGPT1, ANKS1B, ANLN, AOAH, AOC2, AOX1, AP1G1, AP2A2, APBB1, APCDD1, APOH, APTX, AQP12A, AQP3, AREG, ARHGAP11A, ARHGAP11B, ARHGAP44, ARID5A, ARL4C, ARLN, ASCC1, ASPM, ASXL3, ATAD2, ATP10A, ATP2C1, B3GALT2, B4GALT1, BACE1, BAG1, BCL2, BCL3, BCO2, BEX1, BEX4, BEX5, BHLHE40, BIK, BIRC5, BKGD, BLMH, BMPR1B, BRAT1, BTBD6, BTG1, BTG2, BUB1, BUB1B, BUD23, C17orf107, C22orf39, C6, C8orf76, CA12, CABLES1, CACNA1D, CACNA1H, CADM1, CALN1, CAMK1D, CAMK2G, CASP9, CATSPER2, CCDC107, CCDC141, CCDC148, CCDC47, CCL4L2, CCNB1, CCNC, CCNH, CCNL1, CD200, CD52, CD81, CDC20, CDC50A, CDCA2, CDHR2, CDK1, CDK20, CDKN1A, CDKN3, CEBPB, CEBPZ, CELA2B, CELSR2, CELSR3, CEMIP, CENPE, CENPF, CENPK, CEP128, CEP55, CFAP36, CFAP70, CFH, CFTR, CHD2, CHI3L1, CHRNE, CHST9, CHURC1, CISH, CIT, CKAP2, CLCF1, CLDN10, CLTRN, CLU, CNR1, CNTN4, COQ8A, CPM, CRABP2, CREM, CRIP2, CRISP2, CRY1, CRY2, CSRNP1, CSRNP3, CST1, CTNND2, CUBN, CXCL17, CYB5A, CYB5D1, CYP27A1, CYP2C8, CYP39A1, CYP4V2, CYS1, DBN1, DCDC1, DCDC2, DCUN1D3, DDIT4, DDX19A, DDX5, DEFB123, DEPDC1, DEPDC7, DEPP1, DGAT1, DGKA, DHX8, DLEU7, DLG2, DLG5, DMRTA1, DNAJA1, DNAJC22, DNALI1, DNTTIP2, DOK5, DOP1A, DPP7, DPYD, DQX1, DSCAML1, DSEL, DTNA, DTX4, DUSP1, DUSP15, DYRK3, DZIP1, DZIP3, E2F7, EBF4, ECSIT, ECT2, EDA2R, EFEMP1, EFS, EGR1, EIF2AK1, EIF4A1, ELAPOR1, ELF3, ELL, ELL2, ELOVL5, EMB, EPB41L4A, EPPK1, ERLIN2, ERMARD, ERO1B, ERRFI1, ESPL1, ETV1, EVC, EVC2, EVL, EXO1, EZH2, F11, F8, FAM120B, FBXL6, FERMT2, FEZ1, FGD5, FGGY, FHIT, FLAD1, FLRT2, FLRT3, FOS, FOSB, FOXM1, FRAS1, FREM2, FSCN1, FTSJ1, FXYD3, FXYD4, FZD1, GABARAPL1, GABRA5, GAS2L3, GATM, GC, GDPD5, GJA4, GJB5, GKAP1, GLIS2, GLIS3, GLOD5, GNG7, GPD1L, GPHN, GPI, GPR153, GPRC5A, GPRC5B, GPS2, GPSM2, GRB14, GRK5, GSTT2, GUCA2A, H1-1, H2AC13, H2AC16, HABP4, HAVCR1, HDAC6, HES4, HHAT, HIF1A, HIVEP2, HJURP, HLF, HMGCR, HMGCS1, HMGN3, HMGN5, HOMER1, HOMER2, HOXA3, HOXB5, HOXB6, HOXB7, HOXB9, HOXC4, HOXD4, HOXD8, HS3ST1, HS6ST1, HSCB, HSD17B3, HSPA4L, HYDIN, IER2, IER3IP1, IFT74, IFT81, IGF2BP3, IKBKE, IL15RA, IL18, IL1RAP, IL2RG, IL33, IL6ST, INCENP, INSIG1, IQCK, IQGAP3, IRF4, ITM2A, ITPR2, JSRP1, JUP, KATNA1, KCNH2, KCNJ15, KCNJ16, KCNK5, KCNQ3, KDM6B, KIAA0319, KIAA1328, KIF14, KIF18B, KIF20A, KIF23, KIF4A, KLF16, KLF9, KLKB1, KRT4, KRT81, KRTDAP, LAMP2, LAT2, LDOC1, LEMD1, LGR4, LGR6, LIF, LIMCH1, LIMK2, LIN7A, LINGO4, LMBRD1, LONRF1, LOXL4, LPAR5, LPCAT4, LRG1, LRP8, LRRC7, LRRIQ1, LRRK2, LSMEM2, LYPD6, LYPD6B, LYRM2, MAGEH1, MALT1, MAN1A1, MAP2K3, MAP3K2, MAP3K4, MAPK10, MBD1, MBD2, MBOAT4, MCL1, MDC1, MDK, MECOM, MEIS2, MICALL1, MKI67, MLST8, MOCS2, MPP1, MPP7, MROH6, MRPL39, MS4A18, MSH6, MSX2, MTFR2, MTHFD2, MTUS2, MUC12, MUC15, MYBL2, MYH10, MYH3, NAP1L1, NCMAP, NDE1, NDEL1, NEDD4L, NEK10, NFE2L1, NFIA, NFIC, NFIL3, NFKBIA, NFKBIZ, NFX1, NHERF2, NICOL1, NKAPL, NLRP3, NME5, NMT1, NMU, NMUR2, NOL6, NOSTRIN, NPLOC4, NR1H4, NR1I2, NR2E3, NR4A1, NR4A3, NRARP, NRG1, NRP1, NT5DC2, NUBP1, NUCB2, NUDC, NUSAP1, NXF1, OLR1, ONECUT2, OR13C4, OR5M11, OR6B2, OSBPL10, OSBPL7, P2RY1, PACRG, PAFAH1B1, PAH, PAK5, PAQR5, PATE3, PBOV1, PCDHA10, PCDHB5, PCF11, PDE3A, PDE9A, PDGFC, PDGFD, PDK4, PDSS2, PEBP1, PEF1, PEG10, PER1, PFKFB3, PGM2L1, PHC1, PHLDA2, PI3, PIM3, PIP5KL1, PITX1, PKHD1, PKNOX1, PLAAT1, PLAUR, PLCE1, PLEKHA2, PLK1, PLXNA1, PLXNB2, PNLIPRP2, POU6F2, PPARG, PPIL4, PPM1D, PPP1R14D, PPP1R15A, PPT1, PRC1, PRDM16, PRDM5, PRKD1, PRKN, PRPSAP2, PRR15L, PTGR1, PTK6, PTP4A1, PTPN13, PTPRD, PTPRM, PTPRN2, PTTG1, PWWP3B, PYCARD, QKI, RACGAP1, RAD51AP1, RAI1, RALGDS, RALYL, RAP1GAP, RASD1, RASSF8, RBM11, RBP4, RCAN2, RDH11, REG1A, RELN, RELT, RERG, RFK, RFX5, RGL1, RGPD5, RGS3, RIC3, RIMKLB, RIPK3, RIPK4, RIPOR2, RLF, RNASE11, RND3, RNF130, RNF138, RNF167, RNF175, RNF185, RNH1, RPF2, RPL17, RRAGD, RRM2, RUNDC3B, S100A5, SACK1D, SATB1, SCARA3, SCD, SCGB2A1, SCMH1, SCNN1G, SDC3, SDR16C5, SEC11C, SEC16B, SELENON, SELPLG, SEMA3B, SEMA3E, SEMA4A, SEMA6A, SENP6, SERPINA5, SERPINA6, SERPINB8, SERPING1, SESN2, SETBP1, SETD6, SF3A1, SF3A3, SGPP1, SIK1, SIM1, SIRPA, SKA3, SKAP2, SLC12A7, SLC16A7, SLC17A4, SLC22A5, SLC25A16, SLC25A25, SLC25A27, SLC25A33, SLC25A44, SLC26A6, SLC2A13, SLC2A2, SLC31A2, SLC34A2, SLC38A11, SLC41A3, SLC4A11, SLC4A4, SLC5A1, SLC66A2, SLC9A3, SLCO4C1, SMAD2, SMAD4, SMARCA2, SMDT1, SMIM11, SMIM8, SMU1, SNPH, SNX14, SOAT1, SOCS3, SOCS6, SOX6, SOX8, SP4, SPAG16, SPAG7, SPATA18, SPC25, SPECC1L, SPNS2, SPP1, SPTSSA, SRD5A1, SRRM1, SRSF12, SSBP2, ST8SIA3, STEAP4, STIL, STOM, STX1A, STXBP3, STXBP6, SULF2, SULT1C4, SULT2B1, SUSD6, SYNGR1, SYT17, TACC3, TBC1D22A, TBX15, TC2N, TCEA2, TDRP, TECR, TEF, TENT5A, TFAP2A, TFPI2, TGFB2, THSD4, TIMM10B, TINAGL1, TIPARP, TLCD5, TLE1, TLE2, TLE4, TM4SF20, TMEM107, TMEM25, TMEM44, TMEM88, TMEM8B, TMSB10, TMT1A, TNFRSF19, TNS1, TNS2, TOB2, TOP2A, TOPORS, TOX, TPX2, TRIM22, TRIM29, TRIP11, TRO, TSPAN12, TSPAN4, TSPYL2, TST, TTC21B, TTC28, TTC33, TTLL7, TTN, TTR, TUBE1, TULP4, TXK, TXNL1, U2AF1, UBE2C, UCP2, UGT1A5, UGT1A7, UGT2A3, UGT2B11, UGT2B15, UHRF1, UNC13C, USP36, UTP11, VASN, VEGFA, VEPH1, VEZF1, VGLL1, VILL, VPS13A, WASF3, WDR17, WDR7, WFS1, WIPI1, WNK2, WNT7B, WWC2, XBP1, ZBTB10, ZBTB21, ZBTB38, ZBTB44, ZBTB8A, ZC3H12C, ZCCHC2, ZCCHC3, ZFP36L2, ZFP82, ZMAT1, ZNF124, ZNF133, ZNF135, ZNF208, ZNF24, ZNF331, ZNF385B, ZNF44, ZNF440, ZNF483, ZNF704, ZNF860, ZSCAN18, ZSWIM4, ZWINT

Column: oncotarget-08-83370-s005.xlsx-Sheet1-Unnamed_1
Caption: differentially expressed genes between PanIN-3 vs. normal pancreatic duct and vs. all other samples. **Supplementary Table S4**
Genes (1215): AASS, ABAT, ABCB1, ABCC2, ABHD11, ABHD17C, ACLY, ACOT4, ACOX3, ACSL5, ACSS3, ACVRL1, ACY1, ADAMTS13, ADARB2, ADCY5, ADCY9, ADCYAP1R1, ADGRB3, ADGRG2, ADH1A, AEN, AFAP1L2, AFDN, AFF4, AGPAT4, AGRN, AGT, AHI1, AK4, AK7, AKAP6, AKAP7, AKAP9, AKIRIN1, AKR1A1, AKR1C1, AKR1C2, AKR1C4, AKT1S1, ALDH1A2, ALDH2, ALDH3B1, ALG10, ALG3, ALPK3, AMBP, AMIGO3, AMY1A, AMY2A, AMY2B, ANGPT1, ANKRD44, ANKS1B, ANKZF1, ANLN, ANXA10, ANXA9, AOAH, AOPEP, AOX1, AP2M1, APCDD1, APOE, APOH, AQP1, AQP12B, AQP8, AR, ARAP2, AREG, ARG2, ARHGAP11A, ARHGAP23, ARHGEF17, ARHGEF18, ARHGEF2, ARID5A, ARL13B, ARL14, ARL4C, ARMCX4, ARPC3, ASCC1, ASPA, ASPH, ASRGL1, ASS1, ASTN2, ATF4, ATG101, ATIC, ATP10A, ATP13A1, ATP13A3, ATP2B1, ATP2C1, ATXN10, ATXN7, AXDND1, B3GNT5, BAAT, BACH1, BAIAP2, BAMBI, BBOX1, BBS1, BBS9, BCAS1, BCL10, BCL11B, BCL2, BCL2L14, BCL6, BCO2, BDKRB1, BDKRB2, BEND7, BEX1, BEX2, BEX4, BEX5, BHLHE40, BICC1, BIN1, BKGD, BMP2, BMP2K, BMPR1B, BNIP3, BOLA2, BOLA2B, BRAF, BRAT1, BSG, BTBD6, C11orf91, C17orf107, C17orf58, C1QTNF5, C1orf162, C1orf198, C2orf72, C5orf63, C6, C8orf58, CACNA1H, CACNG4, CADM1, CALN1, CAPG, CASP9, CBLB, CBLN2, CBR1, CCDC14, CCDC141, CCDC148, CCDC3, CCDC40, CCDC57, CCDC74A, CCDC85A, CCL3, CCL3L1, CCL3L3, CCL4, CCL4L1, CCL4L2, CCNG2, CCNH, CCNL1, CD200, CD300A, CD81, CD9, CDC50B, CDH6, CDHR2, CDIP1, CDK20, CDK3, CDK7, CDKL1, CDKN1C, CEL, CELA2A, CELA2B, CELA3A, CELA3B, CELF6, CELSR2, CEMIP, CEP112, CEP128, CES1, CFAP57, CFAP70, CFC1, CFL1, CHAC1, CHAF1B, CHCHD10, CHD1, CHD2, CHGA, CHKA, CHRM3, CHRNE, CHST4, CHST9, CKAP2, CKB, CKMT1A, CKMT1B, CLCF1, CLCN2, CLCN5, CLDN18, CLDN3, CLDN4, CLDN9, CLDND1, CLIC5, CLIP1, CLK1, CLP1, CLPS, CLPX, CLTB, CLTRN, CNGA1, CNNM3, CNR1, CNTFR, CNTN4, CNTNAP3, COBL, COL18A1, COL4A3, COMT, COQ10A, COQ7, CORO1C, COTL1, COX5B, CPA1, CPA2, CPB1, CPEB2, CPEB4, CPLANE1, CPSF7, CREB5, CREM, CRIM1, CRIP2, CRISP2, CRMP1, CRY1, CRY2, CRYL1, CSK, CSNK1D, CSRNP1, CST3, CTF1, CTNND2, CTRB1, CTRB2, CTRC, CTRL, CTSE, CTSL, CUZD1, CXCL1, CXCL8, CXCR2, CYB5D1, CYBRD1, CYFIP2, CYP21A2, CYP2C8, CYP2S1, CYP39A1, CYP4A11, CYP4V2, CYS1, CYTH3, DAB2, DACT2, DAPK1, DBP, DCAF4, DCDC1, DCUN1D3, DDI1, DDX5, DDX60L, DEFB1, DENND11, DENND5A, DEPDC7, DHFR, DIO1, DLC1, DLG2, DMRTC1B, DNAAF19, DNAH6, DNAJA1, DNAJB5, DNHD1, DNM1, DOC2A, DOK5, DOK7, DOT1L, DPP7, DPYS, DQX1, DRC11, DRC8, DSC3, DSCAM, DSCAML1, DSEL, DTNA, DUSP2, DUSP4, DUSP5, DUSP8, DYNC2I2, DYRK3, EBF4, ECHDC2, EDARADD, EEPD1, EFCAB11, EFCAB6, EFEMP1, EFHD2, EGFR, EHD4, EIF2AK1, EIF3C, ELF3, ELL, ELL2, ELOVL5, EMB, EMD, ENTPD5, EPB41L4A, ERO1B, ERP27, ETS2, EVC, EVC2, EVL, EYA2, F11, F3, F8, FAIM, FAM131A, FAM135B, FAM162A, FAM184A, FAM229B, FBXO21, FCGRT, FCHSD2, FER, FER1L5, FER1L6, FERMT1, FERMT2, FGD3, FGD5, FGF19, FGF5, FGFR1, FGFR2, FGGY, FGL1, FHDC1, FHIT, FIGN, FKRP, FLOT1, FLRT2, FOLR1, FOS, FOSB, FOXA1, FOXO3B, FOXP2, FRAS1, FREM2, FRMD3, FRMD8, FSAF1, FSTL3, FTL, FXYD2, FXYD3, FXYD4, FZD1, G6PC1, GABARAPL1, GABRA4, GABRA5, GABRB1, GALNT18, GALNT4, GALNT6, GAMT, GARIN6, GAS2L3, GATA4, GCNT1, GDA, GDF15, GEM, GEMIN6, GFUS, GGCT, GGT1, GHRL, GK, GKAP1, GLB1L2, GLI3, GLIPR1L2, GLIS2, GLIS3, GLS, GMEB2, GNAZ, GNB5, GNL1, GNMT, GPC1, GPCPD1, GPD1L, GPHN, GPR3, GPR35, GPRC5C, GPSM1, GPX1, GRAMD2B, GRB10, GRB14, GRK5, GRM7, GRM8, GRN, GRPR, GSTK1, GSTM2, GUCA2A, GUCA2B, GUCY1A2, H2AC16, HABP4, HBB, HCST, HDX, HEPH, HES4, HHEX, HIP1R, HIVEP2, HK1, HLF, HNRNPH3, HNRNPLL, HOGA1, HOMER1, HOMER2, HPN, HPX, HS1BP3, HS3ST1, HS6ST1, HSD17B14, HSD17B3, HSPA4L, HUNK, HYDIN, HYI, ICA1, ID4, IDH1, IER2, IFI27, IFNLR1, IFRD1, IFT81, IGFALS, IHH, IL10RA, IL11RA, IL18, IL1R1, IL1RAP, IL2RG, IL36R, ILF3, INAFM1, INPP1, INSIG1, INTS6, ISYNA1, ITGB1, ITGB3BP, ITPKC, ITSN1, JAZF1, JMJD6, JMJD7, JOSD1, KCNB1, KCNE3, KCNIP3, KCNJ16, KCNK7, KCNMA1, KCNU1, KCTD1, KCTD14, KCTD16, KCTD8, KDM4A, KDM6B, KHDRBS2, KIAA0232, KIAA0319, KIAA0513, KIAA1328, KIFC3, KLC2, KLC3, KLF10, KLF15, KLF16, KLHDC7A, KLHL3, KLHL41, KLHL5, KLKB1, KLRD1, KPTN, KRT10, KRT13, KRT222, KRT4, KRT40, KRT8, KRT80, KRT81, L2HGDH, LAMA5, LAMB4, LAMP2, LAMTOR2, LATS2, LBH, LCAT, LCN12, LDHAL6B, LDLR, LEKR1, LETMD1, LGALS2, LGALS3BP, LGALS9, LGMN, LHFPL2, LIF, LILRA1, LILRB4, LIMA1, LIMCH1, LIN7A, LITAF, LMO2, LONRF1, LOXL4, LPAR5, LPCAT4, LPIN1, LRCH4, LRFN5, LRP1, LRRC36, LRRC66, LRRC7, LRRC70, LRRC8E, LRRIQ1, LRRTM2, LSMEM2, LTC4S, LY6G5B, LYSMD3, MACIR, MAFF, MAFK, MAGEA8, MAGEH1, MAML2, MAP2K3, MAP3K14, MAP7D1, MAPK10, MAPK4, MAPK8IP1, MAPK8IP2, MATCAP2, MBIP, MBOAT4, MC1R, MCL1, MCRIP1, MCUB, MDK, MECOM, MEGF6, MESP1, MESP2, MFRP, MGLL, MICALL1, MID1IP1, MLF1, MLXIPL, MMP1, MPG, MPP1, MPP3, MPP7, MPRIP, MRPL15, MRPL28, MSH6, MSI2, MTHFR, MTMR12, MTUS2, MUC15, MUC2, MXD4, MYADM, MYH10, MYH3, MYO18A, MYOM2, N4BP1, NAB2, NAGPA, NASP, NCAPH2, NCCRP1, NCEH1, NCOA5, NCS1, NDE1, NDEL1, NDFIP2, NDNF, NFIL3, NFKBIA, NISCH, NLRP3, NME1, NME2, NME5, NOC4L, NOSTRIN, NOTCH1, NOVA1, NPEPL1, NQO1, NR1H4, NR1I2, NR2F6, NR4A1, NR4A3, NRARP, NRCAM, NRG1, NRP1, NUDT22, NUDT8, NUP160, NUP98, NXF1, NXNL2, OASL, OBSCN, OCIAD2, OCM, ODC1, OLFM1, OLR1, OPA3, OR51B5, OSBPL10, OSBPL7, OXCT1, P2RY1, PACRG, PADI2, PAH, PAK5, PALB2, PAM, PARP3, PARVG, PAWR, PCCB, PCDH11Y, PCDHA6, PCDHB6, PCF11, PCGF5, PCK1, PCSK6, PDE3A, PDE9A, PDGFC, PDGFD, PDIA4, PDK4, PDLIM1, PDP1, PDXK, PDZK1, PEF1, PEG10, PER2, PEX11G, PFKFB3, PGM2L1, PHACTR3, PHC1, PHETA1, PHF1, PHF13, PHLDA2, PHYHIPL, PIK3AP1, PIK3IP1, PIP5K1A, PIP5KL1, PITX1, PKD2, PKHD1, PKNOX1, PKP4, PLA2G10, PLA2G1B, PLAC8, PLAUR, PLBD1, PLCL2, PLD1, PLD4, PLK3, PMAIP1, PMFBP1, PML, PMM1, PNLIP, PNLIPRP1, PNLIPRP2, PNMA1, POM121, POM121C, POMZP3, POU6F2, PPARG, PPFIA1, PPFIA2, PPIF, PPP1R15A, PPP1R15B, PPP2R2B, PPP2R2D, PPP4R1, PPRC1, PPT1, PRDM5, PREP, PRH1, PRICKLE1, PRKAB1, PRKAR1B, PRKCH, PRPF38A, PRPS1L1, PRR13, PRR15, PRR15L, PRSS1, PRSS3, PRSS50, PSD3, PSMB5, PSPH, PSRC1, PTGER4, PTK6, PTP4A1, PTPN13, PTPN6, PTPRS, PTPRU, PTS, PTTG1, PURB, PWWP2B, PWWP3B, PYCR1, PYGM, QKI, QSOX1, RAB25, RAB27B, RAB37, RAB3IP, RABGEF1, RAD54B, RALGAPA1, RALGDS, RALYL, RAMP1, RAPGEF6, RARA, RARRES1, RARRES2, RASAL1, RASD1, RASSF7, RASSF8, RBBP8, RBM39, RBMS2, RBP1, RBPMS, RCAN1, RCAN2, RCE1, REC8, REG4, RELN, RETSAT, REXO2, RFX2, RFX5, RGPD5, RGS17, RGS2, RGS3, RGS7, RHBDF1, RHEX, RHOB, RHOBTB1, RIC3, RIC8B, RIPK4, RIPOR2, RLF, RNASE7, RND3, RNF144A, RNF19A, RNF212, RNF32, RNPC3, RNPEPL1, ROBO3, RPLP0, RPS2, RPS6KA5, RPS6KB2, RRAGD, RSPH4A, RTP4, RUNDC3B, RUNX1, RUSC2, RWDD2B, RYBP, S100P, SAMD4A, SAP30BP, SCARA3, SCD, SCD5, SCG5, SCGB1A1, SCGB3A1, SDIM1, SEC16B, SELPLG, SEMA3B, SEMA3E, SEMA4A, SEMA4D, SEMA5A, SEMA6A, SERAC1, SERPINA6, SERPINB5, SERTAD1, SETBP1, SETD6, SF1, SFPQ, SFT2D3, SGCE, SGK1, SGMS1, SGMS2, SH2D4A, SH3BGRL3, SH3KBP1, SH3TC2, SHARPIN, SHISA9, SHMT1, SIK3, SIM1, SINHCAF, SIRAL2, SIRPA, SIRPB1, SKAP2, SLC12A4, SLC12A7, SLC12A8, SLC15A1, SLC15A2, SLC16A11, SLC17A4, SLC22A17, SLC22A5, SLC25A18, SLC25A21, SLC25A25, SLC25A27, SLC25A29, SLC25A33, SLC25A44, SLC26A6, SLC27A2, SLC2A2, SLC38A11, SLC39A11, SLC39A14, SLC39A4, SLC3A2, SLC45A3, SLC66A2, SLC6A13, SLC6A14, SLC6A8, SLC7A1, SLC7A7, SLC7A8, SLC9A1, SLC9A2, SLCO1B3, SLCO3A1, SLCO4C1, SMARCA2, SMPDL3B, SNAP25, SNAPC2, SNN, SNRK, SNRPN, SNURF, SOCS6, SORBS2, SOX6, SOX8, SPAG9, SPATA45, SPC25, SPDYA, SPECC1, SPECC1L, SPEN, SPNS2, SPNS3, SPOCK2, SPRR2A, SPRR3, SPTSSA, SRD5A3, SREBF1, SRGAP1, SRGAP3, SRI, SRSF12, SRSF2, SRSF3, SSBP2, SSTR1, SSTR5, ST3GAL5, ST6GALNAC1, ST8SIA3, STAT4, STEAP1, STEAP3, STEAP4, STK17A, STK3, STK32B, STK40, STOM, STX2, STX3, STXBP3, SUGCT, SULT1C2, SULT1C4, SULT2B1, SYBU, SYCN, SYCP2, SYNE1, SYNGR1, SYT17, SYT8, SYTL2, TAC1, TACC1, TBC1D8, TC2N, TCAP, TCEA2, TDRP, TEAD1, TENT4A, TENT5A, TERF2IP, TES, TESC, TFF1, TFPI2, TGFB2, TGM1, THOC6, THRB, TIGAR, TIGD3, TIMM10B, TIMP1, TINAGL1, TIPARP, TKT, TLCD5, TLE1, TLE2, TMEM107, TMEM131L, TMEM154, TMEM177, TMEM212, TMEM25, TMEM41A, TMEM63C, TMEM86B, TMEM88, TMEM8B, TMPRSS4, TMSB10, TNFRSF10D, TNFRSF11B, TNFRSF12A, TNFRSF19, TNNC1, TNNI2, TNS1, TNS2, TNS3, TOB1, TOB2, TOX, TP53BP2, TP53I11, TP53INP2, TPD52L1, TPPP3, TPST1, TRA2B, TRADD, TREX1, TRIB1, TRIB3, TRIM2, TRMT9B, TRNP1, TRO, TRPV1, TRPV6, TSC22D3, TSEN2, TSKU, TSPAN18, TSPAN4, TSPAN7, TSPAN8, TSPYL2, TTC28, TTLL12, TTLL7, TTN, TTR, TUBA4A, TUBB6, TUT4, TXK, TXNDC5, TXNIP, UBC, UBE2V2, UGT1A10, UGT2B11, UGT2B15, UNC13B, UNC13C, UNC5C, UPK3BL1, USP2, USP36, USP37, VANGL1, VASN, VCPKMT, VDAC1, VEGFA, VEPH1, VEZF1, VGLL1, VILL, VPS18, VPS37B, VPS37D, VSIG1, VSIG2, VSIR, VSTM2L, VTCN1, VTN, VWDE, WASF1, WASF3, WASHC2A, WASHC3, WDR6, WDR7, WDR81, WDR91, WFDC2, WFS1, WIPI1, WNK2, WNK3, WNT7A, WNT7B, WSB1, WTIP, WWC1, WWC2, WWTR1, XK, ZBTB21, ZBTB38, ZBTB44, ZBTB46, ZCCHC2, ZFP82, ZFTA, ZIK1, ZKSCAN4, ZMAT1, ZNF133, ZNF135, ZNF154, ZNF208, ZNF26, ZNF331, ZNF385B, ZNF395, ZNF440, ZNF483, ZNF667, ZNF704, ZNF770, ZNF799, ZNF830, ZNG1B, ZNRF3, ZSCAN18, ZSWIM3, ZXDC
